Paper: PMC6937963 (part 2 of 2)
Gene lists read by software from the paper's tables and supplementary files (Rummagene). Names were converted to human gene symbols, whatever the organism studied; row order is not kept.

Column: 12864_2019_6384_MOESM3_ESM.xlsx-blod_1334DEG-gene_name
Caption: of the four tissues considered, and represents 66% of the 24,881 genes from Ensembl v9**3**  Additional file 3. List of the differentially expressed genes (LE vs. CT) in each tissue
Genes (1133): PGM2 RPS26 WHR1 ZNF687 BLMH SATB1 LLGL2 COL9A3 TOB2 BACE1 SLC4A1 POLH RCC1 NHSL3 RAD21 LCMT2 DDX51 BCORL1 SGF29 NSD3 SLC25A44 F8A3 OGDH OASL LIN54 FRG1 THOC7 TARS2 SHC1 IKZF4 TBC1D22B ALS2CL MRPL24 ILF3 DIS3 NYX PACSIN2 STAT5B PAPPA RFX5 ATG101 PRODH POLR2M TTC31 SAP130 PIK3C2A ACTR5 ZZEF1 NHEJ1 CNNM4 ANKRD52 ATL1 RERE MMAA HAS3 RFC1 TRPM7 DYNC1I2 NHERF2 FSTL3 MINDY1 UBQLN4 MOCS1 CSF2RB PPRC1 MRPL34 TNPO2 CDS2 CAMKMT SCP2 MTRFR AP4S1 PPP1R21 KLHL12 MTRF1 ARL1 TBC1D16 MITD1 IQCB1 IBTK STK35 RSAD2 PNPLA7 TRIM47 SPTB RPS4X WBP1L KCTD20 MTMR1 RPL28 ABCC1 UBE2O DDX5 H2AZ2 OVCH2 GATB UHMK1 TMEM53 ATXN2 CCNT1 RHBDD1 GOT1 RPL23A ADD2 MTHFSD SKIC2 BDH2 CDK12 KIAA1191 KCNN2 C6orf89 THAP7 COPG2 PICALM CHRNB2 NDUFS8 HELZ2 TRAM1 HBM TADA3 TBC1D25 TMUB1 USF1 ATG9A PAK4 SOCS6 GPR137B GCNT4 MPDZ UBALD1 EXOSC5 DYNC1H1 CISH CDCP2 C1GALT1 FKBP4 WDR24 QRSL1 MMS19 TUBE1 F2RL2 ODF2 NQO1 TFEB CD200R1L BABAM2 GLA RACK1 GEMIN8 CEP250 CACYBP SUSD6 SANBR EXOC2 NME3 STAT2 PGAM1 ENO2 NPC2 ALAS2 KIF4A NOP53 ARL3 HIKESHI RBM4B XRCC5 TCTN1 PTPN23 MTX2 PARP4 MFSD1 PFKP CDIP1 NMD3 UTP3 AP5Z1 GNA11 HIRA ATP1B3 NFKBIB LYST BUD13 RILP ALG12 NOM1 NFU1 SLC25A20 SRF FNBP4 SIK2 HDGF CD93 SMPD4 COA8 ZFYVE1 WDR25 JMJD4 CUEDC2 SETDB1 TRAPPC2L KIF24 DDX23 RCHY1 PPIG ZNF516 ARPP19 ZBTB48 ZNF438 TRAF2 PAG1 GNB1 ARL9 PAN2 REL SLC25A17 DNAAF2 CHORDC1 ETV6 RSRC2 ADNP2 XBP1 C1orf159 OTUD4 NSDHL WIPI1 PAN3 DECR2 PPA2 SIN3B SNRPC SOX6 CD3D MGAT2 EDC3 CBFA2T3 PPIF MON2 AKR1B10 ZNF513 PPARA EEF2 ST6GALNAC4 MRI1 CCT5 ACSF3 CDKN1A TMEM198 ARHGAP5 ITGB4 CCDC97 TUBB ULK1 INIP HAND2 PARS2 VDAC1 MGAT4B MISO1 BZW2 HS6ST1 COMT KPNA6 PHOSPHO2 CLTB TAB2 MAP3K19 ATXN7L3 CAPN15 TMEM52B SRP9 MRPL57 OSTF1 AMPD3 GFPT1 FTL TTF1 SLC39A1 SLC20A1 IDNK ANKRD46 ING4 ATM NPM1 MGRN1 SLC36A1 CHD1L NCMAP DNM2 ANKRD2 THAP4 TOGARAM1 FYCO1 LACTB CETN2 NUP155 ADAR RAD23A TCP11L2 TCP1 ADIPOR1 RIOX2 NLRC5 GTPBP2 JUND MTRES1 BLK KRIT1 CDC123 OPTN CLN8 SNX14 HMGB1 SPTAN1 SSU72 CASP8 TMBIM1 POLR3B PLEKHF2 SEC61A2 FBXO15 CACUL1 RAB42 SCAP LAMB2 PSMF1 MRPL33 CWF19L2 PFN2 MESD TPRG1L UBE2S ENPP4 DRG2 TSLIG3B PUS7 DDIT4 PIP5K1A CMPK2 ZDHHC7 ZFX PEX5 PYGO1 B4GALT2 DAGLA KLHL7 TCEANC COPS7B TRNT1 PDZD8 PUS10 WNK4 H1-10 TDP1 ATP11C PDRG1 CYP51A1 TALDO1 NAP1L1 CETP STN1 SSBP3 HYAL3 MLLT6 SERBP1 SYTL2 SELENOW PATL2 THBD NSRP1 TPI1 PGM2L1 AQR PLXND1 NSMAF HDDC2 KAT7 ANKMY2 CCDC82 PIM3 RPA1 TUBB3 PIK3R2 ABCD3 DNAJB2 PTPMT1 TSN FH GNAT3 MAP3K20 RAB40C ACO2 GOLT1B ANKRD9 RASD2 EPAS1 TBL1X DNAJB12 SH3D19 TAPBP NAA30 CCDC174 QSER1 FDFT1 EIF2AK3 RFESD TIMM13 SAP30L DYRK3 ADCY7 VIL1 SCOC SLC25A16 USP22 DDRGK1 IFT22 CTDNEP1 BAZ2A SUPT5H PHOSPHO1 SPSB3 PFKFB4 SLC25A14 ABCF3 PTEN NDUFB7 GPATCH8 ACSL1 NECAB2 IRF9 PIBF1 ASB6 METTL14 MIER2 GTF3C2 POP4 ETFRF1 CFI ESYT2 RRP1B TFAM CHADL PSMD3 ITFG2 WDR6 CARMIL2 SLC22A23 MAP1S COQ10A RHBDF2 NOAZFP PAAF1 RTN4IP1 DHCR24 IFT74 LRRC3C CTDSP1 EIF4EBP1 AHI1 URM1 IGSF9 KLHL40 ADRB1 N4BP3 BLZF1 LRRC14 SDF2 TAF1D GID8 POM121 YTHDF2 TIMELESS MAU2 SLC7A4 SLC27A3 SPATA2L ATP5ME OTUD5 PRKAB1 MMUT VEZF1 ERICH1 RAB27A MPHOSPH8 CIB1 HEPH IPO4 UBE2H CADM3 CHRNB4 PATL1 RNF146 AP2M1 RAB39B NARF MCRIP1 UFL1 ESAM RALGPS1 STK11 ERO1A AHSA1 YBX3 LARP1 UBE4B PGD SMG6 SQLE ANKRD40 RXYLT1 SUDS3 DNAJC10 CNOT9 P2RY1 PSD GMEB2 C1orf174 SYTL3 MT4 TRANK1 THRA AP3M1 MIPEP DSCAML1 CYP4V2 SLC19A2 PPP1R26 CHGB GORAB CCR4 CD3E PABIR2 BCL2L1 VPS26B SIK3 ATG2B TMEM131 SBNO2 CSTF3 SNAPC3 IMMT CTCF SESN2 CEP131 SCARF2 METTL8 HDIP1 ABCC3 ZBTB44 IFI6 CERS2 ZNF512 RBM5 TEPSIN MED28 RAMAC NAIF1 GATAD2B CREB1 GLG1 GJC1 QTGAL PRELID1 RNF19B ADCY9 ZFYVE26 NAGA PEX13 ARRDC2 MORN4 WDR12 IDS TIMM23 RNF217 WLS CTH RPLP1 HIPK3 AKAP7 NOL10 HEBP1 COG8 DNAJA2 MTF2 TAF5L RPS6KA5 MKNK2 HEMK2 MYLK3 ERGIC1 SMARCAL1 RAI2 VPS72 MTAP SGCB NUDCD1 IL33R BLOC1S5 PLVAP AAR2 MSH3 MIDEAS CEP89 C2CD2L PHF21A MARK1 FAAP100 WIPF2 CLIP1 TIAM2 GRHL3 SP4 DESI1 VPS54 D2HGDH CDC34 CYFIP1 ZDHHC9 RPL17 TOMM22 UBAP2L MDM2 MOGS NATD1 TMEM184A TRIM23 EXOC1 GALK2 SDAD1 FERRY3 PPWD1 DHX40 PI4KB PPP3CB NLGN2 PPP1R3E TEX9 SPECC1L EPB41 MED13 INTS15 NEMP2 USP45 USP40 E2F1 CCDC88A SLC16A3 SLC17A9 INO80B SIRT7 KIDINS220 EIF2S3B PHETA2 CCNG1 RNF213 AKR1B1 SUOX RANGAP1 CDA NRBP1 PHF12 ATP5F1B PNRC1 EIF5 CLK4 TCTN3 CYB5R2 SELENOK ZNF451 ZNF148 INSIG1 ZBTB49 SURF4 FBXL15 ASB16 RAD23B AKAP17A DLG1 CRLS1 ACYP1 RANBP10 HSPBP1 SCAPER MRPL21 CPS1 DMAC2L MKS1 ARMH3 FBXL8 KCTD18 RAPGEF6 EIF1 SMARCD2 IHH TP53INP1 COXFA4L3 UHRF2 DHPS SLC30A1 RPLP2 RAD51AP1 MRPS31 FURIN ALDH7A1 SDR42E2 FBXO48 MRPL2 ARMC2 ELP2 PBX1 MIER3 CPQ MTMR4 MCCC1 TNRC6C ZFPM1 THOC1 CEP63 RNF10 YES1 PAICS NPAT ATF6 TMEM183A SHPK TRAF4 ACAD10 AK8 TRAF6 TUBGCP2 CALD1 MRPL42 ACVR1B CSGALNACT2 SLC25A39 UCK1 HDHD3 WDR81 LRP12 CHST2 SLC26A6 PTCHD3 LRRC47 RPS17 BDH1 MTMR3 NUDT16L1 MTX3 UBTF MBNL1 MCAM TSC22D2 UBE2V1 SLMAP FAM234B NRDE2 DHX30 PGLS KANSL2 AGBL2 ARNT NCOA4 OFD1 PRUNE1 MATN4 DDX24 RPLP0 UBTD1 SMPD1 UBXN4 NFKB1 MRPL53 RPS28 DYSF LRRC57 EIPR1 CS DHRS7 GPBP1 CREB3 ZDHHC8 XK FASTK ZDBF2 HPGDS LGMN SNX17 LIG4 HDC SAMSN1 CASC3 STON2 ACBD5 GTF3C3 KNL1 CDC6 PPM1A DGCR6 EXOSC9 CDK20 SMIM19 ALKBH4 TMEM167A DAPP1 PNLDC1 THOP1 FBXO42 DOCK10 TCF25 PTK7 PROM1 AHCYL1 ARFIP1 ZBTB14 TMEM94 HSP90AA1 FNTB HSPA2 LRR1 PMM2 STRIP1 PRR5L HK2 GLDC H1-0 OIP5 REEP5 NGLY1 IQSEC1 CCDC93 SENP8 ACADL MAFF CCDC28B NFKBIA C1QL1 DPY19L4 CCND3 CHPF PRC1 RSF1 TAGLN H4C4 WBP1 OSBP2 TGFBRAP1 MFAP3 COQ3 PREPL ZNF628 FLOT2 ASXL2 NMRK1 SLC3A1 FKBP8 ZHX1 VPS37C MED16 EPN3 AFG1L MOB3A RPS19 AASDHPPT FAM162A RAB5B BRD2 GNG5 ANK1 LRRC45 NDUFC2 SEC11C ZBTB38 CCDC126 PLOD1 BSG CCDC77 TYSND1 RAD54L2 PDCD7 UVRAG HOGA1 HPRT1 WSB1 PHKA2 FUCA1 NUF2 ESPL1 LPAR6 NELFB GPD2 DECR1 FBXL3 PLPP5 STAR SNRNP70 TMEM126A RBMS2 ST8SIA4 KDM2A ASXL1 SPATS2 LONP1 CDK9 TPT1 LIMS2 PRPF40A TAB1 SP1 ABCB6 UBAC2 UBN2 RAB29 SECISBP2 MLXIP GALE TNK2 RPSA RAC1 FAM124B BIVM ZBTB7A ZRSR2 IP6K1 TMBIM6 BORCS6 ART4 ADGRA2 SPATA20 SNX21 TFRC BTBD6 NDST2 MARCHF2 DTX2 UNC119B AGL CD247 CHCHD6 RUFY3 MOV10 GRK2 COMMD1 SNRNP200 ZFAT ABCC10 PTCRA SCAF8 KLHL41 RUNDC3A TOM1L2 ZFYVE27 NANS LDB1 WDR73 FASTKD3 NF1 USPL1 FANCD2 PTPN9 NUBP1 CPN2 NLK BAMBI DNPEP IRAK4 RBM12 BDKRB1 TBC1D20 KAT8 CRY1 MRGBP HNRNPA1 ZNF622 USP36 CFAP251 TMLHE ARMC6 DBF4 SKAP1 SPHK1 EEFSEC RBM12B MON1A KDM7A TMC6 CAB39L CBX5 G6PC1 UBE2E3 COG6 HSPA8 RRS1 CDH1 CRELD2 BNIP3 RNF41 AMDHD2 UGDH ESRP2 MTOR SLC38A1 MCL1 B3GLCT PPP2R2D DCTN1 PEX16 VOPP1 CGNL1 PPP1R15B PABPC1 RARS2 RLN1 NEMP1 STEAP3 DTL RTN4RL2 POLL SP2 NPRL2 SLC33A1 SLC3A2 TDRD3 FBXO33 OXNAD1 DEF8 SPPL2A MED30 HIP1R CLASP1 FUBP3 LDHA NDUFB9 AAK1 PANK4 KCNJ15 ZMYM3 GNE PDE8A ZBTB34 TXNRD1 TSPOAP1 PIM1 SPATA7 HERC3 ALDH5A1 GUSB NIPSNAP2 NCOA5 KIF21A NDUFV3 UQCRFS1 LYPLA1 KLC1 FXYD6 MXD1 RBM45 POLR2J MOB2 RPL9 CTSK SCAMP3 MRPL48 RCN2 DBNDD1 CCT4 SNRNP48 GOLGA7 CHCHD7 PSMG3 GABARAPL1 ECSIT BCAR1 XPNPEP3 MRPS15 PCYOX1L FKBP3 TMEM127 ABHD17A CDC42SE1 DCUN1D4 NUDT19 FASN UROD PEAK1 ACTL6A DOT1L R3HDM4 PPP1CA MAF1 MARVELD1 AGMAT FAM171A1 AADACL2 HMOX1 TNN EXOSC10 GCAT CCNC METTL6 TUBGCP3 FAHD1 MAP3K3 RBM8A CACTIN TMEM128 ASB8 SPICE1 CCT8 FOXG1 TKT DCAF5 TSPAN12 SNN TCP11L1 EP300 FOXO4 CD55 TRAPPC13 TMEM223 CDK6 VPS45 ENTR1 SUV39H2 AGPAT2 SBF1 WDTC1 LDAH SLC11A2 YARS2 VHL TEF ATP6AP1 PPP3CC ADGRA3

Column: 12864_2019_6384_MOESM3_ESM.xlsx-hypt_2700DEG-gene_name
Caption: of the four tissues considered, and represents 66% of the 24,881 genes from Ensembl v9**3**  Additional file 3. List of the differentially expressed genes (LE vs. CT) in each tissue
Genes (2319): HSP90AA1 RAP2C HDGFL2 MT3 QRSL1 TIMM21 GRM1 FYB1 NCSTN DHX35 MRPL32 NRG1 UBAP2L COMMD2 MMP24 C4orf46 TRPC1 DGCR6 VSIR RGL1 CZIB RACK1 GTPBP1 ZEB1 ANKRD9 TUBB2B RBP5 DDX1 PTPRN PRPF8 LAPTM5 VIL1 ADAM11 GHR TSC22D2 SDHD ZFYVE27 BRINP3 NDRG3 CA5A TRAPPC2L UQCR10 GNS GFI1B RAB34 GGT1 TBCD NF2 PPDPF HSPA8 RPS5 DPP6 CTDSPL PARD6G PMEL RPS8 RNF20 WDR59 TMEM50A MTARC2 RPS10 BTRC HIBCH GAS6 SNAP47 FZR1 KIAA0319 HINT1 MLH3 ATL1 MTIF3 CLSTN1 SV2C PURA RPL10A PGK1 RAP1GAP2 APBB1IP PIPOX TRAPPC12 PHGDH POMGNT2 ARL8B OGA ETFRF1 VPS26A DSCAM COTL1 NRP2 PPIP5K1 NCF4 C1GALT1C1 THRAP3 IWS1 SNRPB2 RPL32 EXOC3 USH1C OAF BRSK2 GRIA4 TRAPPC9 STRIP1 RTN4R TMEM14A FBXO21 UBE4A TUB SLC38A7 MTX2 ANK1 CRIP1 MAGI3 SKA2 STMN3 SH3BGRL MSX1 CD1B BHMT CACNA1E IGSF1 NFIX S100A16 OPRD1 C2CD2L USO1 PKIB YPEL2 GEMIN4 DCTD MATR3 PRDX6 SCN9A FSTL4 CPE BAG5 SSB TMT1A COX4I1 PABPC4 CGRRF1 UBL7 SPRING1 AP2B1 TGFBI ETV7 PIGG KIAA1549 ACSL4 CCNI ZFP36L1 IGFBP4 HSPA4L RPL27 YBX1 PCDH20 UFM1 VSNL1 NRG2 TMEM220 BID ACTR6 CTPS2 TEX47 CCNYL1 ACVR2A LRRC17 EIF3M NUDT3 IFNAR2 ST6GAL1 DMGDH EPHA7 ELOVL6 TSPO TMSB4X GAMT TIMD4 TRIM67 EFTUD2 UBXN2A SNX25 NFATC3 PUSL1 DCLK1 CAMKV TST C1QA DYNLL1 SMU1 FADD VPS18 IMPDH2 GPI RPL35 RGS18 LAPTM4B ANKRD24 ATAD3A SNX29 YWHAB C5orf63 DESI1 NT5C2 PPDPFL DUSP3 ATP6V0A1 DNAJC16 MFNG NDUFS4 SKP2 SNU13 LARS1 OXSM ACTL6B GTF2H5 CEBPG PKM ERGIC3 PPP3CC RPL23A ZWILCH CDC42SE1 CLBA1 MYO7A SLC4A10 MYCBP2 FAM234B INPP5K DCXR GPR37L1 DNAJC10 CHMP6 URM1 OGDHL SPRED1 MCOLN3 AHCYL2 ATP6AP1 KIDINS220 NDP MMP10 NEFH RRAS2 ITPRID2 EPRS1 C11orf24 FYN OSTF1 MT-ND3 MPEG1 GPBP1L1 ACOT12 SRC ALPL PCDH18 MICU1 DERA PTGR1 TMOD1 OLIG2 SNAPC1 CTNS SPTAN1 ZNFX1 SH3GL1 TMEM97 MAPT ADAMTSL2 DARS1 PACRG HMGN5 MXI1 DNAJA2 DNAJA4 H3-3B ACSBG1 ARHGAP24 TMEM237 FBXO7 MET TPP2 DDC SPAG1 C9orf72 AREG DPP9 RYR2 CDH13 COX6C BTBD2 COPS3 NTNG1 INPP4B PSPH ACAD9 DCAF17 PTPRN2 TPD52L2 GALNT14 CHPT1 SPRY2 POLR2I EDNRA COL20A1 MFAP2 CPPED1 ATP2B1 SPI1 TMEM141 MAPK10 SIRPB2 GNG10 PLXNA1 DYNC1I1 COPG1 SCRN1 CLTC PMS1 SOCS2 DDX41 TXNDC17 NDUFB1 ZNF593 PLBD2 FAM181B SEMA3D RRP12 LRIG3 PPP1R21 TTPAL GGT7 SSTR3 MOGAT1 RPP40 ABCA7 TUBD1 STXBP5L MMD2 LSM5 CNGB1 SLITRK3 APOOL CRY1 CDO1 ERICH3 GALNT16 RGN C12orf75 NHERF1 WBP1 RGS4 MPST NIPAL3 RNF130 JMJD7 MDGA2 RAB32 MT-ATP6 PDCD6 TOR1A ATG9A EIF3H RNF141 FADS2 UBA5 DRAM2 DES CAMK2A SALL2 FHDC1 PTPN5 SOCS4 GALNT9 SYN2 YWHAH POFUT3 GART RTN1 NSRP1 ACLY MIB2 HCLS1 GNG12 UNC93A RBX1 ATP2B2 ZNF706 POLR1D BLOC1S2 EIF4EBP1 CDC26 TATDN3 SFRP1 CYTH4 HMGN1 MIF4GD TUBA4B TACR1 ABAT DUSP7 EMC1 FABP7 DROSHA VILL KIRREL3 COA8 JAG2 AUTS2 TPT1 STX7 RPL26 KANK3 STK31 PRPF6 BCKDHB MTHFD1L DYNLRB2 MT-CYB PTPMT1 RHOC CNKSR2 RAB3IL1 ADH5 AMPD3 EIF4G1 RAB5C FKBP14 SGSM3 EPB41L1 COA3 KCND3 CKB SERPINE2 AGL ATP8A2 BCLAF1 SMYD3 SIVA1 RPL38 SERINC1 PHYH AP3B2 ITGA7 SPTBN1 SLA NR2E1 TMCO1 CDH2 ABCA5 ATP6V1H RPSA GAREM2 PLXNA2 IL15 LYPLA2 PRODH MRPL23 THYN1 PID1 TOMM5 DHRS13 PLA2G6 RPL6 SCG2 USB1 KLHL12 GDPD5 KCTD20 PIP5K1C HMBS TMEM263 GTPBP10 PITPNM1 SYNPR PAFAH2 CDH7 NR2F6 SLC7A14 SNX19 ELAPOR1 GLRA1 RPL14 ENY2 S100A10 SI MGAT4B OTOF HCN3 SLC25A6 PIN4 KIF5A RPL21 TUBB6 ARMH3 DHCR7 EPHB3 NAV3 PPP2R5A NCAM1 XPO7 AR HIPK2 TMEM132E RARRES1 NAPB SCAMP3 CAD SCAMP5 MYO10 SMIM15 TUBA1A SEC11A HS1BP3 HEY1 CORIN MTHFD1 EXOC2 PRELID3B SNRPG SEC14L1 NME2 KIF3C ETFDH ACSL3 DNER TMEM108 GTF2F2 ARPP19 SUFU HEY2 SLC6A2 IDH2 OPCML NOVA1 COL21A1 SDSL NSF PPP1R3C MYOC THY1 OLFM1 RPL37 GCHFR COA6 HEATR5B DRD3 GRM3 CLEC19A C4BPA RPL22L1 HDIP1 NKAIN2 EEF1A1 ATG4A ACYP1 ZMIZ2 SNTB1 LARGE1 SMPDL3A UNC13D WBP11 GTF2H4 RPL7L1 CDS2 PHACTR1 RPS27L MTFMT SRI C11orf52 NEMP2 LPAR5 KCNJ10 NPC2 SLC24A2 ATP1A1 SLC9A1 CAVIN4 RPL23 RPL22 LRFN2 KICS2 ADGRG2 RPL13 AKT2 TBC1D22B CPXM1 NSMCE3 ALG12 CCDC82 SRL PFDN5 OCIAD1 VPS50 SYT12 SEMA6B UCK1 HKDC1 TM9SF3 TAFA1 ALK NDRG1 MUSTN1 RSL1D1 TCEA3 SQLE CTSK SYT13 FKBP10 OAZ2 KIFAP3 PSMD1 EPB41L3 CMC1 ARIH1 ATP5MC1 CRMP1 PSPC1 PPP1R7 CYFIP1 RNF123 DIPK1B MAP3K15 FGF1 NME7 UQCRH CENPX ATP5MG SFXN5 PDPK1 ACTR2 FKBP9 MED16 CEP162 KCNJ3 LMO1 GRIA3 RASSF2 BCAN SLC30A4 RILPL1 SLC2A3 CREG1 CDCA4 CLSTN3 ARPC4 CORO2A SYNDIG1 BIRC2 PMP22 SMO MRPS12 LY6E MTSS2 GDAP1L1 HTR1A PPP3R1 WDR83 TAGLN TYRO3 PPP2R5D DHCR24 HSPE1 ATP6V1G3 GPA33 TUBA1C S100A13 WRAP73 SERBP1 MGLL GUCY1B1 SYCP3 IL10RB PLCB4 LRFN5 GGA3 FOXRED1 MT4 SLC6A7 FTH1 CISD2 RNFT2 CCDC83 PCSK2 WHRN LYN COA5 ABR CUL1 MMS19 TNFRSF11B MRPL43 DEPTOR ATP2B4 PHB1 NDUFB7 SLC60A1 MRPL16 UPK1B SLC23A2 OLFM2 FAM177A1 GPS1 IFT172 MTRFR PROX1 TXNDC9 DHX36 TPRG1L COPS9 EFHD1 NDST4 ARPP21 IQCB1 TMEM37 RPL27A FSTL1 ENTPD2 ACOT4 TUSC3 CSNK1E KLHL1 SLC35D4 MKX KCNJ9 NELL1 NEURL1 BLOC1S4 PGM1 EXOSC8 HSBP1 APOC3 RMP64 TOGARAM1 SEBOX ZMYM3 NEO1 IDH3A ANKHD1 GRIK3 GRAP KIFBP GPC4 CHM SMARCA1 RPS23 RECQL5 C1QTNF5 GRIK4 ALAS2 PRSS23 CYB5R2 USP14 MRPS35 HSDL2 IFTAP SP1 OTUD1 SCN3A ORAI2 CFAP36 RAD51AP1 XPO5 CCZ1 TMEM259 VPS51 CTNNB1 TOX3 COMMD10 GPR149 FKBP8 TSPAN7 KIAA1549L SLC16A3 MRPS17 GLTP PDS5B IL34 CHD5 AGMO P4HTM PTPN6 H1-0 PCDH17 LHCGR MT-CO2 RRAGC SDK1 SLC1A6 C11orf58 FBXW7 C12orf57 FAM117A NFE2L2 TIMM8A ALDH3A2 RIMBP2 MSH6 SLC38A3 LPGAT1 GTF2A2 DDO MIA3 RPS17 ACSBG2 NDUFA6 ATP9A SLC44A3 AAMDC ACBD7 CPNE5 ENTPD1 ADD3 SNRPF PPEF1 ASAP1 ACADS CHST15 DDHD1 WNT1 EEF1B2 ADCY3 RASA3 SLC39A1 STKLD1 GDI2 SLC13A5 DTX1 RCL1 SHANK2 CNR1 CDC27 NACC2 TMEM163 KAT2A GALM ADGRL2 PLIN4 TMF1 THOP1 MRPL34 CCDC167 RBM6 TNPO3 ROGDI RPS15A GRTP1 UBE2F TBC1D7 TMEM255A COMT SMOX CCNG1 ACOT13 TP53BP1 PLAC9 HEBP1 CBR1 FDX1 ENHO MKKS CMTM3 SNX3 GLUL DNAH7 GPT2 NEDD1 SLC12A5 LRRC1 NFE2L1 SLCO1A2 NDUFA10 RET NRDC CAVIN1 PPAT PRXL2C PDE6G ARHGEF17 NELFA MRPS10 PDLIM4 PAIP2 BCAS3 KCNC4 CHDH HADHB PDXP PLSCR1 HAVCR2 ANTKMT EPHA5 CDC5L MGAT5B EIF1AY H2AC19 GDF1 FASN EIF2AK3 ZFP36L2 ATP23 GAD2 RPL5 ATP5PD ACAP2 GRID1 CAT CYFIP2 MEP1B SFT2D1 FAM20B ACVR1B SLC45A1 KLHDC10 RPS6KC1 ID1 PFDN2 GGACT TRIO UBE2O EEF1E1 RPL4 ASIC1 CDH9 ALDH6A1 ZNF639 PNRC2 SPTSSA ATP6AP2 SEMA3C GABRE SPOCK1 ALDH9A1 SELENOW STT3A TP73 POT1 COX7A2 MGP PODXL2 CD274 GFRA4 MT-ND6 NMRAL1 ANG ALS2CL SYT17 EPDR1 TLR4 UQCC6 KANK1 KCNF1 KCTD12 ARHGEF10L BTBD17 ARHGAP19 ANGPTL1 KCNC2 COLQ MRPL21 ICMT ST6GALNAC5 POLR2L NFKBIB DPM2 MED22 FAM185A RTCB POLE3 CCPG1 SLC18A2 SELENOF RPS28 MTHFS ITPA RXFP1 ARMC7 TSPAN15 HSP90B1 XPA NSA2 DHRS4 XRCC4 MTOR INIP ZFYVE21 IK HHATL COX14 MT-CO3 KLC1 GLRX2 C1GALT1 SYNJ1 C1QB UBE4B TNNC1 MB21D2 RLBP1 BNIP2 TPH1 H2AZ2 RPL15 TBC1D9 CDC42EP4 SRPRA GPX1 CARHSP1 ATP5MJ PAPSS2 SDR16C5 GATM RPL29 ATP6V0D1 TMEM230 FCF1 UQCR11 RPL28 SF3A1 ITFG2 SLC6A13 SYNGR1 RAB3GAP1 SVOP JAM2 SRP72 LSP1 SELENOP TIMM10 PLCD1 CLCN6 RPE SEMA3G MAPRE2 SMIM19 NDUFB9 IGHMBP2 ECI1 ACAA2 NCKAP1 PCDHA2 NAPG CYTIP TRPM2 SLC29A4 GABRQ NHERF4 SLC4A1 PPP2CA RHOA RPS21 PPFIA2 KPNB1 JAZF1 ADI1 ISYNA1 SULT1E1 CITED4 STX6 PFKL SCN2B SULF2 GPR78 TNFSF4 SYBU ADGRL3 ANKRD40 USP5 ASTN1 TRAF7 RAB20 LDAH MRGBP CSE1L CSK CNTN2 MLC1 HAP1 ANKRD26 GCSH GLO1 RAB3GAP2 YES1 ZFAND6 PIGZ SF3B3 IRX1 CADM1 SEMA6A PPME1 B4GALT5 TUBB MYH10 SCRN3 CDC25A WASF1 FMOD TPH2 MRPL54 BIN2 BRINP1 PAM TMC3 EIF3E COPA WIPF1 ST3GAL3 SNAPC5 WEE1 SART3 XKR7 DGKK PANK4 ARMH4 RPA1 PLAT FIBCD1 RAB31 ATXN10 HARS1 ACTG2 CAMK1G NSMCE4A KIF3B TBC1D12 SMYD5 IRAK2 RNF19B GHRH CACNA1H HSPA5 SNX6 MT-CO1 MRPS18C CPEB1 SGIP1 L3MBTL2 TP53BP2 BEST3 PBLD TXN2 BRD2 SLC17A6 SBDS NRG3 XRN2 COMTD1 WDR83OS ATP5ME ALOX5 ITGA3 MSANTD1 PKIG PAQR8 TMC5 KCNAB2 MTCL1 ATP5PF TBC1D30 DGAT2 PXDC1 NPTXR PCGF6 C1QC SYDE2 TUBB3 DUT CTSS RPL36A RPS19 OPRL1 ACADL GANC LYPLAL1 WDR1 METTL13 RPLP1 IL17REL BBIP1 SORCS1 BDH2 C1QTNF4 AMOT HDHD2 XBP1 CA2 BCHE MYOCD SEMA4G CCDC40 ELMOD1 SLC35B4 COX6A1 RAE1 RPS3 MAFB NAAA RRP36 ELOA CXCR4 EHMT1 HEBP2 MAP3K13 PIGX SMIM20 PTP4A1 RPS11 THNSL2 CASP1 TOMM6 ALCAM SLCO2B1 TWIST2 CDK12 SAFB IL2RG CTSZ CIB1 CACNG4 ME1 LSM7 SMC3 EMC8 AKR7A2 UNC13B PAFAH1B1 MAN2A2 HOMER3 CKAP5 NKAIN4 RIC3 TFPI2 ARHGAP20 CAMSAP1 P4HA2 CFAP119 SLC9A6 RPL17 KLF15 RAB13 RPL31 RGS5 ISLR2 CRB1 RWDD4 POR TPK1 LDHA CMTM7 MMP9 PUM1 LSAMP SELENBP1 USP6NL SEC61B EMC6 DISP2 NUDT2 CORO1C CBFB DAB2 NLGN4X CAMK1 MID1IP1 SLC38A12 CETN3 PRKCB ECHDC2 IPO9 LHPP DMXL2 DBI THOC7 GALNT1 ATP6V0C ADAM17 RAB3A BEGAIN GRM7 NSG2 RPS20 VPS8 TLL1 CD99L2 BNIP3 PPIL1 SVBP SDC4 SLC6A17 IRX2 BDNF OTOP1 ST8SIA3 TMOD3 SLC66A3 TEAD4 SNRPA1 ZFHX3 CNBP RAD50 RPL8 RAP1A NIPSNAP2 ELAVL4 INPP5B SMIM8 PHF21B RPS2 CBLN4 NAA20 NECAB3 KATNBL1 TTI1 TMEM174 STXBP5 SPATS2L MRPL53 ABHD3 SOX9 UBC ADRA2A TAF15 VCP RASSF3 PPIP5K2 THAP11 TRIM59 RYR3 KCNA3 HMGN3 GJA1 SGSM1 STK11 CREG2 CS VPS35 SLC4A8 NDUFS5 NEK7 LACTB2 AFG3L2 RPA2 FGFR3 TAX1BP3 ABCC5 DNASE1L3 RINT1 MPC2 CENPK PTCHD3 SLC27A1 IMMT NRCAM IFI6 C2orf69 NIFK MYO5A ERH DNM1 RELN MYBL2 GABRG2 COXFA4 STT3B VPS11 MT-ND4 SNAP91 DOP1A TMEM131 TNPO2 STMN1 MAD1L1 RPL7A CHMP2B CD83 C3orf70 HTATSF1 TSLIG3A RPL37A SLC30A2 CNN3 PEX14 PREP CADPS2 BLOC1S5 ROBO1 FGL2 LAMTOR3 DPYSL3 RDM1 AUH MOCS2 ENTREP2 MRPL57 NTAQ1 NDUFA2 SF3B1 SLC2A5 DCBLD2 GTF2I SOD3 POLR2D N4BP2L1 GPM6B SLC32A1 TANK SARNP ABCF3 RASGRF1 EFR3B FOCAD LMAN2L SERPINC1 CMKLR1 GSTA4 ZNF503 PLA1A SRRM3 HBM ITFG1 AGBL4 PICK1 GTPBP8 CNTN3 ALDH3B1 CNTN4 NUDT5 SNX24 CPT2 GTF3C1 PRKAR1B UBE3A NPM1 KIF3A BCL2A1 HSPA12A ATP2A2 WSCD2 ZDHHC22 SACM1L ALDH4A1 TMED5 HSPH1 CTNNA1 GFAP SERP1 DECR1 TMEM179 AKAP8L RPS26 SUPT5H PLEKHM2 ACP3 SPARC NECAP2 RAB11A NR1D1 PSMD2 ST8SIA6 ELF1 LRRC38 PLA2G7 RPA3 SAR1B MRPL30 PLCH1 WWP2 DPYSL2 CACNG2 TFAM KLHL18 GRIN3A PHACTR2 TOMM7 SLC39A14 E2F5 COX17 HEXA AAK1 GSTZ1 ACYP2 ECHS1 SEZ6 MOG SERTAD4 AP3D1 AP1M1 CASP7 RFTN2 MRPS33 DLG3 POC1B TRAM1 APP SLC4A11 APBA2 LRP8 MPHOSPH6 ATP8B1 SYT2 PAFAH1B2 UBL3 KDF1 UQCRB LPAR4 CDK2AP1 RPL36 PI4KA SVIL THBS4 UAP1 DDB1 SLU7 GOLGA7B ELAVL1 HSPA4 TMEM8B HNRNPH1 NUCLEOLIN SSTR2 FAM107B TNFAIP8 ATOX1 SYT4 HAUS2 AGT EEF1A2 MAGT1 ISCU MRPL47 CACNA2D3 PDE4B SH3GLB2 WWC1 GNAO1 SMC1A QPCT TOR4A PABPC1 ELOVL5 GPC5 RBM18 CHRNA7 FAM43A TRIL TFCP2 PCSK1 CHGA SLC13A4 SLC2A13 RPLP0 CTH MPHOSPH10 PECR MRPS15 NTRK3 SOST AS3MT JUP EIF3K STMP1 LCP1 TSC22D1 ACOT7 NRP1 MFSD6 COL25A1 ANO4 LRSAM1 CDH10 ELF2 PINK1 MTRES1 TPR MMP15 LINGO3 MPP3 PLCXD3 NMI USP19 CFH CNTNAP2 COL6A3 DCTN1 PRXL2A IARS1 ZNHIT3 IER3IP1 PCOLCE2 MED24 OGDH METTL21A RPL19 DNAJC7 GNGT1 SLC39A6 RPS6 SLC12A7 LTN1 CIAO2B CDH18 PDK1 TF PRKAA2 PLPP3 DYNC1H1 ITPKB GPR158 SMAP1 NACA IMPA2 SCP2 ADPRS MKRN2OS NEFL YAP1 FDFT1 TDRD7 DZIP1 KGD4 CHCHD3 RFC2 SLC31A1 SNRNP48 KATNB1 PIK3R4 SNX5 ENC1 MSRA OSBPL5 IFT20 ATP6V1A TOMM70 ANO10 SS18L1 TWF2 NDUFA5 SLC39A12 NOL11 FHL5 CNN2 CD74 HCN2 GNB5 SEMA5B SHISA3 CCND3 PIGY TRIM37 AARS1 TMEM129 RELCH NELL2 LRP11 GLB1L2 DCTN5 PTPRO ASS1 INTS13 LHFPL6 MYO18A SORD TBK1 SGK3 GMFB DENND2A CNTNAP4 SOBP NUDC MADD SYT7 ORMDL1 TMEM63B ACBD5 SPHKAP GABRR2 RPL12 GLIS2 TM9SF4 GRIA1 SYNGR3 RASSF7 ECI2 PDIA6 ADTRP FOLH1 CAMK2G MTMR8 OBI1 SORCS3 PROCA1 HRH3 CAMK1D CROT WWTR1 TBC1D1 PGD APBB3 RAP1GAP HVCN1 TAF1A TMEM38A PLEK ACOX2 PPP1R1C TAL1 LPAR1 STMN2 KCNC1 SLC6A8 HAUS8 MAP7D2 NDUFC2 COG7 BLTP2 LENG8 HEPACAM ERI3 COMMD4 RPL11 C2CD5 RPP25L NEFM TNFRSF21 CSNK2A1 SV2B ACTR1A KLHL20 GLUD1 SLC7A5 FBXO38 ACSS1 CNTN5 JAGN1 FAXDC2 ATIC SDCCAG8 MDK BBLN NETO1 RPL9 RAB6A DOCK11 NMRK2 CRHR1 NRXN3 RPS16 MT-ND1 SEMA5A IRF1 GLG1 ASPA PPP2R2C SSTR1 LBH PDE4DIP TJP2 DHX30 SKIC8 CNTNAP5 SRCIN1 RPS3A DDRGK1 SOX21 RPL24 TTLL9 ITPR1 WNT7A KAT7 ENO2 RPL30 AP1G1 RPS15 SEZ6L RPL7 FZD2 TVP23B LRRTM4 AKR1D1 LY96 ADAMTS15 AK9 CALCOCO2 CCN4 ACSF2 MBNL2 PCBD2 AK3 SLC20A1 EZH1 CDCP1 SLIT3 UBE2J1 DDHD2 ELOVL2 NUDCD2 SNTA1 SELENOH CELF5 MRPS21 OAT TMEFF1 MT-ND4L CNTN6 NARS1 ABCB6 ATG10 TMEM150C ATP1B1 ADHFE1 STK17A DHDDS ELAPOR2 PLEKHF2 STK11IP STXBP1 ACVR1 NPNT YWHAG CNTF RARRES2 VPS53 DYM TENM3 CYB5D2 RELL2 MYCBP PHF21A C6orf120 HK1 TOMM20 B4GALT6 MT-ND5 ACTN1 C3AR1 ATP6V0B TLN1 GSK3B GMPS ENOX1 DUSP5 KCNN3 PRPS1 RPL34 HSBP1L1 CLPX PLCXD1 SUCLG2 AFAP1L2 TRDN CANX BCKDHA SLC25A20 OARD1 ARF3 G3BP2 UQCC5 MIX23 MGST1 CH25H ACTL6A CD38 FGFRL1 CSF1R ZDHHC23 EHD3 AK2 TIMM9 ABTB3 PPID DCDC2 TMEM59L SESN1 DACH1 INTS1 SLC25A4 CLCN7 FBXO22 BSG ACP1 VAMP3 RAP1GDS1 SDF4 POLR2F SNED1 TUBA4A GSTK1 ME3 FUBP3 PSAT1 CD180 NDEL1 OSGIN2 RAB30 HSD17B11 PGRMC1 AACS SLC6A9 ARSD ACVR2B VPS35L RPS24 LCAT KCNA6 HS3ST4 PDGFRL SCAMP4 SLC1A1 PIK3C3 NTNG2 SLC25A33 OAZ1 CACNA1B TUBGCP6 RPS12 FUNDC1 EIF4G3 SCN11A DBX2 SLC27A4 KIAA0319L SAP18 SNRNP200 VPS4B HYPK SLC6A15 CWC15 RPL3 SYT1 PPFIA4 PLXNA4 B2M RIMKLB RPS14 TRHDE ECH1 PTCH2 TOM1L2 ZFYVE1 GRIN1 CD48 NDUFA8 RPS4X RPS29 CTIF MED29 KCNK10 TREM2 RGMB SLIT1 COMMD5 ASPG DGCR2 PTPRM PON2 CADM3 CLSTN2 S1PR1 SLC36A1 ANGPTL4 RBFOX2 PTGES3L CXCL14 CCDC90B FAU SYT16 FOXRED2 MRPL33 CDH4 CTDSP1 COX7C PTPA PSD SDC2 ABCA3 MDGA1 ENDOD1 GCGR CEBPA FBXL14 LRRTM1 CALR DEPP1 PUF60 MCAT GRK2 DAGLB KCNMB1 NMNAT3 AP2A2 CTTN CHADL NMUR2 GLS RPS7 GPD2 CLIC4 STAT1 NEK4 UBR7 RPS25 SNAPIN P2RX5 SUPT3H METRNL SCN8A HGS RANGAP1 IGSF3 PNPLA7 UNKL CTNNAL1 NEMF RNASEH2B YBX3 DSEL SANBR ECE2 MCUB TBX18 ADAM23 GRN CPN1 SIDT1 TRUB1 C1orf115 SLC8A3 CCNH EIF5B UNC5C EEF1AKMT1 CEMIP2 FLRT3 NDUFV3 WDR47 GBA2 TDRKH DTD2 PIGR MAPKAPK2 TMEM131L MT-ND2 NIPSNAP3A CHURC1 VPS26C LARP1B RBBP5 SHC2 SH3GLB1 LRTM2 IMMP1L DGUOK SORBS1 TOP1MT MYORG DENND6B ARPC1B MAP2K3 VGLL4 CLU PRKAB2 ENTPD3 CNTNAP1 MAEA ITGB3 OCRL NEGR1 ADA AKTIP CSGALNACT1 MRPL14 SCAPER NEK1 ERP29 ACOT9 SWAP70 NPTN SGTA GBF1 SCN3B ACOT11 SPTLC2 AP1S1 AZI2 SMKR1 TMEM132D ETNPPL LYRM2 SCN5A BEAN1 CHGB KLHL35 CD82 LONP1 RIT1 SLITRK1 ABCG4 CLPTM1L KLHL21 NAXD S100A6 OPA1 KCNH8 SLC7A4 NAPEPLD YARS1 RAC3 MCF2L2 SLIT2 MT-ATP8 WDR17 RPL39 NR1H3 ATP6V1E1 DNAJC6 KPNA1 HIRA MTMR9 CMPK1 TMEM167B USP7 VPS45 CACNA2D2 ITM2C STX1A QSOX2 LRFN3 P2RY13 RNF13 UQCRQ ANGPT4 SPPL2A AHCYL1 RUNDC3A CHST8 EAF1 UNC13A NMNAT2 KLF3 CARD11 DIPK1A MYT1L SDHAF2 PGM2L1 ATP5MK TLCD4 ITGB5 UBQLN1 TCAIM PTER ADAP2 XRCC2 CAVIN3 CCDC181 ABCC1 KCNJ6 FBXW11 ATP6V1B2 PTP4A2 ARHGAP15 ZNG1A GAA ZDHHC17 SCNN1G NMRK1 RIN2 AHCY GRM8 SLC18B1 UBA52 FLII IFT122 NDUFB2 ATAD1 ATP5MF MRPL17 BACE1 RPS27A APLP2 TRIAP1 TARS2 NMBR MMD CYB561 ADAMTS2 PACSIN1 CYB5A CMC2 PCNA GRHPR GFRAL MRAS TMEM63C TUBA3E NEU4 B3GAT1 DLGAP4 VTN KEL CIAO2A ZNF346 FAIM2 NOX3 PTDSS1 PFKFB2 PIGS AMPH DBT CDH12 CNTFR AP1B1 TRPA1 DIXDC1 FMC1 COMMD9 HIBADH PRTFDC1 FERMT1 ANXA5 PAICS PIGT SLC4A3 NRXN1 CYP4B1 GPR180 HMGCS1 KLHL8 MARCHF3 MAN2B2 RPS13 DPM1 CALD1 MPP1 PRICKLE2 PHF5A RPL35A HYOU1 BMP7 FBXW4 TMBIM1 ROMO1 HID1 TUBG1 GPR34 GFPT1 HIGD2A LAPTM4A SCN2A SS18 KCNH6 CD14 RTN4 RNF111 GPHN TACC3 FBXL16 GNG5 C8orf48 PCYOX1 MSLN NENF MAOB PPM1G CST3 SEC31A APOA1 OPHN1 UNC45A RGCC SERPINF1 P2RY1 RERGL PRNP PALB2 SYNDIG1L HUNK PM20D2 CDH22 RIDA OPTN MEOX2 DDX42 HSPA2 SUOX FZD3 RASSF5 PDCD6IP ARMC6 RGS7 PCMT1 RPLP2 MOB1A TMED2 NCKAP1L MSI2 UNC119B RALGAPA1 CYP51A1 APPL2 SLC39A3 S100A1 TMEM69 HMGCR TADA2A ACAA1 CTR9 RNF103 RPE65 RPS6KA2 FKBP4 GLDC BDH1 SDK2 MYH11 HADH CAMK2D NRBP1 PTPRG SLC8A1

Column: 12864_2019_6384_MOESM3_ESM.xlsx-livr_15DEG-gene_name
Caption: of the four tissues considered, and represents 66% of the 24,881 genes from Ensembl v9**3**  Additional file 3. List of the differentially expressed genes (LE vs. CT) in each tissue
Genes (11): SLC22A16 SNTB2 ZFPM1 TRPM5 ATP6V0D2 FDX1 NOXO1 MANSC1 NXPH2 UBB LEF1
